Paper: PMC8927666
Source: Rummagene, which extracts columns of genes from supplementary tables. Genes are given as human symbols even where the study used another organism, and not in the table's order.

Column: fneur-13-839307.nxml--Unnamed_0
Caption: extracellular matrix remodeling, MMP-10 was increased in iNPH and SSVD in comparison to controls **Table 2**  Cerebrospinal fluid (CSF) biomarker concentrations in iNPH, SSVD, and healthy controlssAPPαsAPPβAβ38Aβ40Aβ42NFLGFAPMBPMMP−1MMP-2MMP-3MMP-9MMP-10TIMP-1
Genes (8): NEFL, TIMP1, MMP2, MMP9, MBP, GFAP, MMP10, MMP3
